Paper: PMC5237405
Source: Rummagene, which extracts columns of genes from supplementary tables. Genes are given as human symbols even where the study used another organism, and not in the table's order.

Column: v1.xml-Table_4-Unnamed_5
Genes (14): OTOS, SCARB2, ZNF532, RAB38, CRHR1, HLA-DRA, NECTIN2, SLC2A13, WNT3, EFNB2, VWA2, GLDN, APOE, DACH1
